Paper: PMC9597470 (part 11 of 11)
Gene lists read by software from the paper's tables and supplementary files (Rummagene). Names were converted to human gene symbols, whatever the organism studied; row order is not kept.

Column: Table_4.XLSX-Glial_cell_type_specific-Unnamed_247
Caption: (Voineagu et al., 2011; Werling et al., 2016; Figure 2A, Supplementary Figure 3, and **Supplementary Table 4**)  Click here for additional data file
Genes (6): COL4A5, FRAT1, PHLDA1, PTAFR, QPCT, UBE2E2

Column: Table_4.XLSX-Glial_cell_type_specific-Unnamed_248
Caption: (Voineagu et al., 2011; Werling et al., 2016; Figure 2A, Supplementary Figure 3, and **Supplementary Table 4**)  Click here for additional data file
Genes (6): BCAS3, GPC5, GPX3, KLHL2, PEX2, PTPN18

Column: Table_4.XLSX-Glial_cell_type_specific-Unnamed_249
Caption: (Voineagu et al., 2011; Werling et al., 2016; Figure 2A, Supplementary Figure 3, and **Supplementary Table 4**)  Click here for additional data file
Genes (5): CITED1, ELOVL6, HEPACAM, PFKFB3, PTPN6

Column: Table_4.XLSX-Glial_cell_type_specific-Unnamed_250
Caption: (Voineagu et al., 2011; Werling et al., 2016; Figure 2A, Supplementary Figure 3, and **Supplementary Table 4**)  Click here for additional data file
Genes (6): CHST8, IFNA21, NALCN, NUF2, PHC1, PXN

Column: Table_4.XLSX-Glial_cell_type_specific-Unnamed_251
Caption: (Voineagu et al., 2011; Werling et al., 2016; Figure 2A, Supplementary Figure 3, and **Supplementary Table 4**)  Click here for additional data file
Genes (6): NQO1, PHLDA3, PLK3, PRPF6, PTMA, PYCARD

Column: Table_4.XLSX-Glial_cell_type_specific-Unnamed_252
Caption: (Voineagu et al., 2011; Werling et al., 2016; Figure 2A, Supplementary Figure 3, and **Supplementary Table 4**)  Click here for additional data file
Genes (6): CLDND1, HEY2, PHLPP1, PYROXD2, SPOCK1, TPM2

Column: Table_4.XLSX-Glial_cell_type_specific-Unnamed_253
Caption: (Voineagu et al., 2011; Werling et al., 2016; Figure 2A, Supplementary Figure 3, and **Supplementary Table 4**)  Click here for additional data file
Genes (6): FBXL7, PALLD, PCDH7, PIGA, RAB32, S1PR1

Column: Table_4.XLSX-Glial_cell_type_specific-Unnamed_254
Caption: (Voineagu et al., 2011; Werling et al., 2016; Figure 2A, Supplementary Figure 3, and **Supplementary Table 4**)  Click here for additional data file
Genes (6): BMPR1A, CACNA2D1, IL33, PIGZ, POFUT3, RAB39A

Column: Table_4.XLSX-Glial_cell_type_specific-Unnamed_255
Caption: (Voineagu et al., 2011; Werling et al., 2016; Figure 2A, Supplementary Figure 3, and **Supplementary Table 4**)  Click here for additional data file
Genes (5): IRAK2, KRT15, NMRAL1, PIK3C2B, RAB3IL1

Column: Table_4.XLSX-Glial_cell_type_specific-Unnamed_256
Caption: (Voineagu et al., 2011; Werling et al., 2016; Figure 2A, Supplementary Figure 3, and **Supplementary Table 4**)  Click here for additional data file
Genes (6): FTH1, IL7R, PKD2L1, RAB43, SPAG5, TSPAN17

Column: Table_4.XLSX-Glial_cell_type_specific-Unnamed_257
Caption: (Voineagu et al., 2011; Werling et al., 2016; Figure 2A, Supplementary Figure 3, and **Supplementary Table 4**)  Click here for additional data file
Genes (5): MTMR11, PLCL1, PTPRS, RAB8B, RSF1

Column: Table_4.XLSX-Glial_cell_type_specific-Unnamed_258
Caption: (Voineagu et al., 2011; Werling et al., 2016; Figure 2A, Supplementary Figure 3, and **Supplementary Table 4**)  Click here for additional data file
Genes (5): EEIG1, MT3, PLEKHA1, RAC2, SMAD7

Column: Table_4.XLSX-Glial_cell_type_specific-Unnamed_259
Caption: (Voineagu et al., 2011; Werling et al., 2016; Figure 2A, Supplementary Figure 3, and **Supplementary Table 4**)  Click here for additional data file
Genes (5): FSTL3, ID2, PLEKHF1, RAD51AP1, TMEM117

Column: Table_4.XLSX-Glial_cell_type_specific-Unnamed_260
Caption: (Voineagu et al., 2011; Werling et al., 2016; Figure 2A, Supplementary Figure 3, and **Supplementary Table 4**)  Click here for additional data file
Genes (5): PLEKHH1, RBPJ, SRGAP3, STXBP6, TFAP2C

Column: Table_4.XLSX-Glial_cell_type_specific-Unnamed_261
Caption: (Voineagu et al., 2011; Werling et al., 2016; Figure 2A, Supplementary Figure 3, and **Supplementary Table 4**)  Click here for additional data file
Genes (5): ATP13A4, COMMD4, NFE2L3, PLLP, RCAN1

Column: Table_4.XLSX-Glial_cell_type_specific-Unnamed_262
Caption: (Voineagu et al., 2011; Werling et al., 2016; Figure 2A, Supplementary Figure 3, and **Supplementary Table 4**)  Click here for additional data file
Genes (5): CARHSP1, PAQR7, PLP1, REL, RNASE2

Column: Table_4.XLSX-Glial_cell_type_specific-Unnamed_263
Caption: (Voineagu et al., 2011; Werling et al., 2016; Figure 2A, Supplementary Figure 3, and **Supplementary Table 4**)  Click here for additional data file
Genes (5): ENO3, PMVK, RENBP, SLC36A2, SLC6A8

Column: Table_4.XLSX-Glial_cell_type_specific-Unnamed_264
Caption: (Voineagu et al., 2011; Werling et al., 2016; Figure 2A, Supplementary Figure 3, and **Supplementary Table 4**)  Click here for additional data file
Genes (5): FAM53B, HES1, MMP7, POLR3E, RGS2

Column: Table_4.XLSX-Glial_cell_type_specific-Unnamed_265
Caption: (Voineagu et al., 2011; Werling et al., 2016; Figure 2A, Supplementary Figure 3, and **Supplementary Table 4**)  Click here for additional data file
Genes (5): ANKRD28, NRTN, POP4, PXMP2, RHOH

Column: Table_4.XLSX-Glial_cell_type_specific-Unnamed_266
Caption: (Voineagu et al., 2011; Werling et al., 2016; Figure 2A, Supplementary Figure 3, and **Supplementary Table 4**)  Click here for additional data file
Genes (5): ASMTL, DDR1, ELF5, PLPP2, RILPL2

Column: Table_4.XLSX-Glial_cell_type_specific-Unnamed_267
Caption: (Voineagu et al., 2011; Werling et al., 2016; Figure 2A, Supplementary Figure 3, and **Supplementary Table 4**)  Click here for additional data file
Genes (5): CDC42EP4, PLEKHB1, PPP1R16B, RNASEL, TTLL1

Column: Table_4.XLSX-Glial_cell_type_specific-Unnamed_268
Caption: (Voineagu et al., 2011; Werling et al., 2016; Figure 2A, Supplementary Figure 3, and **Supplementary Table 4**)  Click here for additional data file
Genes (5): CRIM1, PRIM2, RNF19B, SNX15, VAV3

Column: Table_4.XLSX-Glial_cell_type_specific-Unnamed_269
Caption: (Voineagu et al., 2011; Werling et al., 2016; Figure 2A, Supplementary Figure 3, and **Supplementary Table 4**)  Click here for additional data file
Genes (5): GNA13, LAMB2, PRIMA1, RP2, SOX11

Column: Table_4.XLSX-Glial_cell_type_specific-Unnamed_270
Caption: (Voineagu et al., 2011; Werling et al., 2016; Figure 2A, Supplementary Figure 3, and **Supplementary Table 4**)  Click here for additional data file
Genes (5): ANKRD13A, BMPER, PROB1, PROCR, RPL35A

Column: Table_4.XLSX-Glial_cell_type_specific-Unnamed_271
Caption: (Voineagu et al., 2011; Werling et al., 2016; Figure 2A, Supplementary Figure 3, and **Supplementary Table 4**)  Click here for additional data file
Genes (5): DLX2, LGR4, PTCH1, RRP1B, TMEM98

Column: Table_4.XLSX-Glial_cell_type_specific-Unnamed_272
Caption: (Voineagu et al., 2011; Werling et al., 2016; Figure 2A, Supplementary Figure 3, and **Supplementary Table 4**)  Click here for additional data file
Genes (5): PADI2, PNPLA7, PTGDS, SASH3, TRO

Column: Table_4.XLSX-Glial_cell_type_specific-Unnamed_273
Caption: (Voineagu et al., 2011; Werling et al., 2016; Figure 2A, Supplementary Figure 3, and **Supplementary Table 4**)  Click here for additional data file
Genes (5): FZD1, MAN1C1, PTPDC1, SCEL, TRAM2

Column: Table_4.XLSX-Glial_cell_type_specific-Unnamed_274
Caption: (Voineagu et al., 2011; Werling et al., 2016; Figure 2A, Supplementary Figure 3, and **Supplementary Table 4**)  Click here for additional data file
Genes (5): ARRDC3, CTNNAL1, PHF20, PTPRD, SCPEP1

Column: Table_4.XLSX-Glial_cell_type_specific-Unnamed_275
Caption: (Voineagu et al., 2011; Werling et al., 2016; Figure 2A, Supplementary Figure 3, and **Supplementary Table 4**)  Click here for additional data file
Genes (5): ABTB2, FGL2, PXMP4, SELPLG, TIMP3

Column: Table_4.XLSX-Glial_cell_type_specific-Unnamed_276
Caption: (Voineagu et al., 2011; Werling et al., 2016; Figure 2A, Supplementary Figure 3, and **Supplementary Table 4**)  Click here for additional data file
Genes (5): ALG3, PCYT2, QDPR, RFTN2, SERPINB8

Column: Table_4.XLSX-Glial_cell_type_specific-Unnamed_277
Caption: (Voineagu et al., 2011; Werling et al., 2016; Figure 2A, Supplementary Figure 3, and **Supplementary Table 4**)  Click here for additional data file
Genes (5): CCND1, NOTCH3, RAB33A, SGPL1, STX2

Column: Table_4.XLSX-Glial_cell_type_specific-Unnamed_278
Caption: (Voineagu et al., 2011; Werling et al., 2016; Figure 2A, Supplementary Figure 3, and **Supplementary Table 4**)  Click here for additional data file
Genes (5): ID1, RAB33B, SGSH, TLE1, VCAN

Column: Table_4.XLSX-Glial_cell_type_specific-Unnamed_279
Caption: (Voineagu et al., 2011; Werling et al., 2016; Figure 2A, Supplementary Figure 3, and **Supplementary Table 4**)  Click here for additional data file
Genes (5): BID, MEGF10, RAB37, SH2B2, STK39

Column: Table_4.XLSX-Glial_cell_type_specific-Unnamed_280
Caption: (Voineagu et al., 2011; Werling et al., 2016; Figure 2A, Supplementary Figure 3, and **Supplementary Table 4**)  Click here for additional data file
Genes (5): CHD9, RALGDS, SEMA6A, SH2B3, SPR

Column: Table_4.XLSX-Glial_cell_type_specific-Unnamed_281
Caption: (Voineagu et al., 2011; Werling et al., 2016; Figure 2A, Supplementary Figure 3, and **Supplementary Table 4**)  Click here for additional data file
Genes (5): FCGR2A, HOOK3, RAP1A, SH3BP1, TPBG

Column: Table_4.XLSX-Glial_cell_type_specific-Unnamed_282
Caption: (Voineagu et al., 2011; Werling et al., 2016; Figure 2A, Supplementary Figure 3, and **Supplementary Table 4**)  Click here for additional data file
Genes (5): CIDEB, ITPR2, RBPJL, SHCBP1, ZNF510

Column: Table_4.XLSX-Glial_cell_type_specific-Unnamed_283
Caption: (Voineagu et al., 2011; Werling et al., 2016; Figure 2A, Supplementary Figure 3, and **Supplementary Table 4**)  Click here for additional data file
Genes (5): DHTKD1, FOXK1, RCBTB1, SKAP2, UNC13A

Column: Table_4.XLSX-Glial_cell_type_specific-Unnamed_284
Caption: (Voineagu et al., 2011; Werling et al., 2016; Figure 2A, Supplementary Figure 3, and **Supplementary Table 4**)  Click here for additional data file
Genes (5): FABP7, GNPTAB, RDX, SLA, TLR2

Column: Table_4.XLSX-Glial_cell_type_specific-Unnamed_285
Caption: (Voineagu et al., 2011; Werling et al., 2016; Figure 2A, Supplementary Figure 3, and **Supplementary Table 4**)  Click here for additional data file
Genes (5): ERC2, LAPTM5, RFTN1, SLAMF9, WRNIP1

Column: Table_4.XLSX-Glial_cell_type_specific-Unnamed_286
Caption: (Voineagu et al., 2011; Werling et al., 2016; Figure 2A, Supplementary Figure 3, and **Supplementary Table 4**)  Click here for additional data file
Genes (5): CDC14A, FLT1, RFXANK, SLC15A3, SPTBN1

Column: Table_4.XLSX-Glial_cell_type_specific-Unnamed_287
Caption: (Voineagu et al., 2011; Werling et al., 2016; Figure 2A, Supplementary Figure 3, and **Supplementary Table 4**)  Click here for additional data file
Genes (5): AASS, ERBIN, RHOU, SLC16A6, TCF7L2

Column: Table_4.XLSX-Glial_cell_type_specific-Unnamed_288
Caption: (Voineagu et al., 2011; Werling et al., 2016; Figure 2A, Supplementary Figure 3, and **Supplementary Table 4**)  Click here for additional data file
Genes (5): LRP4, MRAS, RHPN2, SLC2A5, TALDO1

Column: Table_4.XLSX-Glial_cell_type_specific-Unnamed_289
Caption: (Voineagu et al., 2011; Werling et al., 2016; Figure 2A, Supplementary Figure 3, and **Supplementary Table 4**)  Click here for additional data file
Genes (5): PLPP3, RNF122, RNF130, SLC37A2, SPIB

Column: Table_4.XLSX-Glial_cell_type_specific-Unnamed_290
Caption: (Voineagu et al., 2011; Werling et al., 2016; Figure 2A, Supplementary Figure 3, and **Supplementary Table 4**)  Click here for additional data file
Genes (5): DMD, PEX5L, RNF135, SLC38A6, THBS2

Column: Table_4.XLSX-Glial_cell_type_specific-Unnamed_291
Caption: (Voineagu et al., 2011; Werling et al., 2016; Figure 2A, Supplementary Figure 3, and **Supplementary Table 4**)  Click here for additional data file
Genes (5): BIRC2, RNF13, SLC7A7, VNN1, ZNF3

Column: Table_4.XLSX-Glial_cell_type_specific-Unnamed_292
Caption: (Voineagu et al., 2011; Werling et al., 2016; Figure 2A, Supplementary Figure 3, and **Supplementary Table 4**)  Click here for additional data file
Genes (5): ADK, PLAT, RNF141, SLC9A9, ZFP36

Column: Table_4.XLSX-Glial_cell_type_specific-Unnamed_293
Caption: (Voineagu et al., 2011; Werling et al., 2016; Figure 2A, Supplementary Figure 3, and **Supplementary Table 4**)  Click here for additional data file
Genes (5): LTB, RNF43, SLC41A1, SNX2, SPART

Column: Table_4.XLSX-Glial_cell_type_specific-Unnamed_294
Caption: (Voineagu et al., 2011; Werling et al., 2016; Figure 2A, Supplementary Figure 3, and **Supplementary Table 4**)  Click here for additional data file
Genes (5): GNA13, KIF1B, RNF7, SNX5, TCTN3

Column: Table_4.XLSX-Glial_cell_type_specific-Unnamed_295
Caption: (Voineagu et al., 2011; Werling et al., 2016; Figure 2A, Supplementary Figure 3, and **Supplementary Table 4**)  Click here for additional data file
Genes (5): RETSAT, RNLS, SP110, TGFA, ZCCHC24

Column: Table_4.XLSX-Glial_cell_type_specific-Unnamed_296
Caption: (Voineagu et al., 2011; Werling et al., 2016; Figure 2A, Supplementary Figure 3, and **Supplementary Table 4**)  Click here for additional data file
Genes (5): DKK3, KLHDC3, RTKN2, SPI1, TTYH2

Column: Table_4.XLSX-Glial_cell_type_specific-Unnamed_297
Caption: (Voineagu et al., 2011; Werling et al., 2016; Figure 2A, Supplementary Figure 3, and **Supplementary Table 4**)  Click here for additional data file
Genes (5): ALOX5, PLEKHG3, PPARA, RTKN, SPIDR

Column: Table_4.XLSX-Glial_cell_type_specific-Unnamed_298
Caption: (Voineagu et al., 2011; Werling et al., 2016; Figure 2A, Supplementary Figure 3, and **Supplementary Table 4**)  Click here for additional data file
Genes (5): GABRA6, S1PR5, SHMT1, SRGAP2, TIFA

Column: Table_4.XLSX-Glial_cell_type_specific-Unnamed_299
Caption: (Voineagu et al., 2011; Werling et al., 2016; Figure 2A, Supplementary Figure 3, and **Supplementary Table 4**)  Click here for additional data file
Genes (5): EBP, MEP1A, NFKBIZ, SASS6, SSH2

Column: Table_4.XLSX-Glial_cell_type_specific-Unnamed_300
Caption: (Voineagu et al., 2011; Werling et al., 2016; Figure 2A, Supplementary Figure 3, and **Supplementary Table 4**)  Click here for additional data file
Genes (5): ACADL, MERTK, SBDS, STAB1, STRN

Column: Table_4.XLSX-Glial_cell_type_specific-Unnamed_301
Caption: (Voineagu et al., 2011; Werling et al., 2016; Figure 2A, Supplementary Figure 3, and **Supplementary Table 4**)  Click here for additional data file
Genes (5): AGFG1, DEPDC1B, MAPKAPK3, SC5D, STAG3

Column: Table_4.XLSX-Glial_cell_type_specific-Unnamed_302
Caption: (Voineagu et al., 2011; Werling et al., 2016; Figure 2A, Supplementary Figure 3, and **Supplementary Table 4**)  Click here for additional data file
Genes (5): PKMYT1, SCARB2, SH3TC2, STK3, TOM1L1

Column: Table_4.XLSX-Glial_cell_type_specific-Unnamed_303
Caption: (Voineagu et al., 2011; Werling et al., 2016; Figure 2A, Supplementary Figure 3, and **Supplementary Table 4**)  Click here for additional data file
Genes (5): ASCL1, GPD1, NEDD9, SCCPDH, SUSD1

Column: Table_4.XLSX-Glial_cell_type_specific-Unnamed_304
Caption: (Voineagu et al., 2011; Werling et al., 2016; Figure 2A, Supplementary Figure 3, and **Supplementary Table 4**)  Click here for additional data file
Genes (5): FYN, PON2, SCD, SUSD3, ZNF787

Column: Table_4.XLSX-Glial_cell_type_specific-Unnamed_305
Caption: (Voineagu et al., 2011; Werling et al., 2016; Figure 2A, Supplementary Figure 3, and **Supplementary Table 4**)  Click here for additional data file
Genes (5): HEATR3, ITM2B, SEC11C, SORBS1, SYK

Column: Table_4.XLSX-Glial_cell_type_specific-Unnamed_306
Caption: (Voineagu et al., 2011; Werling et al., 2016; Figure 2A, Supplementary Figure 3, and **Supplementary Table 4**)  Click here for additional data file
Genes (5): DENND11, RASA2, SEC14L5, TAGAP, TIMP3

Column: Table_4.XLSX-Glial_cell_type_specific-Unnamed_307
Caption: (Voineagu et al., 2011; Werling et al., 2016; Figure 2A, Supplementary Figure 3, and **Supplementary Table 4**)  Click here for additional data file
Genes (5): CDS2, DTNA, MIOS, SECISBP2L, TBXAS1

Column: Table_4.XLSX-Glial_cell_type_specific-Unnamed_308
Caption: (Voineagu et al., 2011; Werling et al., 2016; Figure 2A, Supplementary Figure 3, and **Supplementary Table 4**)  Click here for additional data file
Genes (5): RASSF8, RB1, SEMA3D, SPIRE1, TGFBI

Column: Table_4.XLSX-Glial_cell_type_specific-Unnamed_311
Caption: (Voineagu et al., 2011; Werling et al., 2016; Figure 2A, Supplementary Figure 3, and **Supplementary Table 4**)  Click here for additional data file
Genes (5): ESRRG, GPAM, SERINC5, TLR2, TMBIM1

Column: Table_4.XLSX-Glial_cell_type_specific-Unnamed_312
Caption: (Voineagu et al., 2011; Werling et al., 2016; Figure 2A, Supplementary Figure 3, and **Supplementary Table 4**)  Click here for additional data file
Genes (5): PROCA1, SERPIND1, TJAP1, TLR7, ZNF428

Column: Table_4.XLSX-Glial_cell_type_specific-Unnamed_313
Caption: (Voineagu et al., 2011; Werling et al., 2016; Figure 2A, Supplementary Figure 3, and **Supplementary Table 4**)  Click here for additional data file
Genes (5): ITSN1, PRP4K, SGK2, TMCO4, URM1

Column: Table_4.XLSX-Glial_cell_type_specific-Unnamed_314
Caption: (Voineagu et al., 2011; Werling et al., 2016; Figure 2A, Supplementary Figure 3, and **Supplementary Table 4**)  Click here for additional data file
Genes (5): GEM, IDS, IGF2BP2, SH3GL3, TMEM106A

Column: Table_4.XLSX-Glial_cell_type_specific-Unnamed_315
Caption: (Voineagu et al., 2011; Werling et al., 2016; Figure 2A, Supplementary Figure 3, and **Supplementary Table 4**)  Click here for additional data file
Genes (5): SDSL, SIRT2, SOCS1, TMEM119, TTLL7

Column: Table_4.XLSX-Glial_cell_type_specific-Unnamed_316
Caption: (Voineagu et al., 2011; Werling et al., 2016; Figure 2A, Supplementary Figure 3, and **Supplementary Table 4**)  Click here for additional data file
Genes (5): ALDH7A1, CLN8, NAIP, SLAIN1, TMEM86A

Column: Table_4.XLSX-Glial_cell_type_specific-Unnamed_317
Caption: (Voineagu et al., 2011; Werling et al., 2016; Figure 2A, Supplementary Figure 3, and **Supplementary Table 4**)  Click here for additional data file
Genes (5): CTSC, EMP1, PGAP6, RFTN1, SLC22A23

Column: Table_4.XLSX-Glial_cell_type_specific-Unnamed_318
Caption: (Voineagu et al., 2011; Werling et al., 2016; Figure 2A, Supplementary Figure 3, and **Supplementary Table 4**)  Click here for additional data file
Genes (5): CCL1, GSTM2, PSD2, SLC25A10, TIPE2

Column: Table_4.XLSX-Glial_cell_type_specific-Unnamed_319
Caption: (Voineagu et al., 2011; Werling et al., 2016; Figure 2A, Supplementary Figure 3, and **Supplementary Table 4**)  Click here for additional data file
Genes (5): CHST2, EIF4G3, RBKS, SLC25A1, TNFRSF11A

Column: Table_4.XLSX-Glial_cell_type_specific-Unnamed_320
Caption: (Voineagu et al., 2011; Werling et al., 2016; Figure 2A, Supplementary Figure 3, and **Supplementary Table 4**)  Click here for additional data file
Genes (5): DHRS3, MAOA, SLC25A38, SLC4A2, TNFRSF1B

Column: Table_4.XLSX-Glial_cell_type_specific-Unnamed_321
Caption: (Voineagu et al., 2011; Werling et al., 2016; Figure 2A, Supplementary Figure 3, and **Supplementary Table 4**)  Click here for additional data file
Genes (5): ANKRD29, MFAP3, SLC35A2, SLC35B2, TNFSF9

Column: Table_4.XLSX-Glial_cell_type_specific-Unnamed_322
Caption: (Voineagu et al., 2011; Werling et al., 2016; Figure 2A, Supplementary Figure 3, and **Supplementary Table 4**)  Click here for additional data file
Genes (5): BCAR3, KLF13, RND2, SLC44A1, TREM2

Column: Table_4.XLSX-Glial_cell_type_specific-Unnamed_323
Caption: (Voineagu et al., 2011; Werling et al., 2016; Figure 2A, Supplementary Figure 3, and **Supplementary Table 4**)  Click here for additional data file
Genes (5): BCAR1, CMTM3, DECR1, SLC45A3, TRIM21

Column: Table_4.XLSX-Glial_cell_type_specific-Unnamed_324
Caption: (Voineagu et al., 2011; Werling et al., 2016; Figure 2A, Supplementary Figure 3, and **Supplementary Table 4**)  Click here for additional data file
Genes (5): MAPK4, SLC48A1, TMPRSS5, TUBB6, TYMP

Column: Table_4.XLSX-Glial_cell_type_specific-Unnamed_325
Caption: (Voineagu et al., 2011; Werling et al., 2016; Figure 2A, Supplementary Figure 3, and **Supplementary Table 4**)  Click here for additional data file
Genes (5): ABCC3, ABL1, CSPG5, SLC5A11, TUFT1

Column: Table_4.XLSX-Glial_cell_type_specific-Unnamed_326
Caption: (Voineagu et al., 2011; Werling et al., 2016; Figure 2A, Supplementary Figure 3, and **Supplementary Table 4**)  Click here for additional data file
Genes (5): HBEGF, HOXD9, MMP2, SLCO3A1, TWF1

Column: Table_4.XLSX-Glial_cell_type_specific-Unnamed_327
Caption: (Voineagu et al., 2011; Werling et al., 2016; Figure 2A, Supplementary Figure 3, and **Supplementary Table 4**)  Click here for additional data file
Genes (5): AGL, ARL4C, SCARB2, SLPI, TYMS

Column: Table_4.XLSX-Glial_cell_type_specific-Unnamed_328
Caption: (Voineagu et al., 2011; Werling et al., 2016; Figure 2A, Supplementary Figure 3, and **Supplementary Table 4**)  Click here for additional data file
Genes (5): AMIGO2, PSEN1, SMAD7, SUSD4, TYROBP

Column: Table_4.XLSX-Glial_cell_type_specific-Unnamed_329
Caption: (Voineagu et al., 2011; Werling et al., 2016; Figure 2A, Supplementary Figure 3, and **Supplementary Table 4**)  Click here for additional data file
Genes (5): CHSY1, IL1RAP, KIF26A, SMCO3, UAP1L1

Column: Table_4.XLSX-Glial_cell_type_specific-Unnamed_330
Caption: (Voineagu et al., 2011; Werling et al., 2016; Figure 2A, Supplementary Figure 3, and **Supplementary Table 4**)  Click here for additional data file
Genes (5): CDC37L1, PAPSS2, SNX15, ST6GALNAC5, VAV1

Column: Table_4.XLSX-Glial_cell_type_specific-Unnamed_331
Caption: (Voineagu et al., 2011; Werling et al., 2016; Figure 2A, Supplementary Figure 3, and **Supplementary Table 4**)  Click here for additional data file
Genes (5): DSCAML1, PDGFRL, PDPN, SPECC1, VCAN

Column: Table_4.XLSX-Glial_cell_type_specific-Unnamed_332
Caption: (Voineagu et al., 2011; Werling et al., 2016; Figure 2A, Supplementary Figure 3, and **Supplementary Table 4**)  Click here for additional data file
Genes (5): CASK, DPY19L3, EFNB3, SPART, WDFY4

Column: Table_4.XLSX-Glial_cell_type_specific-Unnamed_333
Caption: (Voineagu et al., 2011; Werling et al., 2016; Figure 2A, Supplementary Figure 3, and **Supplementary Table 4**)  Click here for additional data file
Genes (5): EPN2, NR1D2, SPTLC1, TRPS1, WSB1

Column: Table_4.XLSX-Glial_cell_type_specific-Unnamed_334
Caption: (Voineagu et al., 2011; Werling et al., 2016; Figure 2A, Supplementary Figure 3, and **Supplementary Table 4**)  Click here for additional data file
Genes (5): C4B, FGFR2, SRD5A1, SYT11, WWP1

Column: Table_4.XLSX-Glial_cell_type_specific-Unnamed_335
Caption: (Voineagu et al., 2011; Werling et al., 2016; Figure 2A, Supplementary Figure 3, and **Supplementary Table 4**)  Click here for additional data file
Genes (5): GAS7, IDH2, RGP1, SRPK3, ZC3H12C

Column: Table_4.XLSX-Glial_cell_type_specific-Unnamed_336
Caption: (Voineagu et al., 2011; Werling et al., 2016; Figure 2A, Supplementary Figure 3, and **Supplementary Table 4**)  Click here for additional data file
Genes (5): ELOA, GPRC5B, RGS16, ST18, ZNF274

Column: Table_4.XLSX-Glial_cell_type_specific-Unnamed_337
Caption: (Voineagu et al., 2011; Werling et al., 2016; Figure 2A, Supplementary Figure 3, and **Supplementary Table 4**)  Click here for additional data file
Genes (5): FSCN2, GBP6, STMN4, SYDE2, ZNF710

Column: Table_4.XLSX-Glial_cell_type_specific-Unnamed_338
Caption: (Voineagu et al., 2011; Werling et al., 2016; Figure 2A, Supplementary Figure 3, and **Supplementary Table 4**)  Click here for additional data file
Genes (5): PPEF2, STRN, SULF2, VEGFC, ZSWIM6

Column: Table_2.XLSX-P25_DEGs-Supplementary_Table_2_DEGs_from_the_P25-Shank3_and_P60-Shank3_forebrain_transcripts
Caption: DEGs that were up- or downregulated in P25-Shank3 or P60-Shank3 mice (Figure 1A and **Supplementary Table 2**)  Click here for additional data file
Genes (23): CCDC40, CEP128, CFAP157, CLCC1, CNN1, FAM220A, FANCM, IL4I1, INPP1, ITGB7, KIAA0753, LAMC2, LBHD1, LCP1, MPHOSPH9, MT-ND4L, NUP54, SHANK3, TAF15, TG, TNFSF12, YY2, ZNF3

Column: Table_2.XLSX-P60_DEGs-Supplementary_Table_2_DEGs_from_the_P25-Shank3_and_P60-Shank3_forebrain_transcripts
Caption: DEGs that were up- or downregulated in P25-Shank3 or P60-Shank3 mice (Figure 1A and **Supplementary Table 2**)  Click here for additional data file
Genes (33): ADNP, AKR1E2, ATP8A2, CCDC40, CFH, FBXL2, GSTP1, HBB, HPGDS, IL17RA, KRT10, LAMB3, MCM3AP, MDC1, MID1, MRPL19, MT-ATP6, MYH13, NIBAN3, PCDHA11, PCNT, PLXND1, PPIP5K2, PPP1R15A, RASGRF2, RPL10, SHANK3, SST, TAF8, TNRC6B, UCP2, USP16, ZC3H7A

Column: Table_6.XLSX-Shank3-HT-HPC-Supplementary_Table_6_DEGs_from_the_cortical_hippocampal_and_striatal_transcripts_of_Shank3-HT_and_Shank3-HM_mice
Caption: in all six groups of downregulated DEGs (cortex/hippocampus/striatum of Shank3-HT/HM mice) (Figures 3B–D and **Supplementary Table 6**)  Click here for additional data file
Genes (7): ANKRD13C, ELL2, FLRT1, KIAA1217, POU3F2, RAP1GAP2, SHANK3

Column: Table_6.XLSX-Shank3-HM-HPC-Supplementary_Table_6_DEGs_from_the_cortical_hippocampal_and_striatal_transcripts_of_Shank3-HT_and_Shank3-HM_mice
Caption: in all six groups of downregulated DEGs (cortex/hippocampus/striatum of Shank3-HT/HM mice) (Figures 3B–D and **Supplementary Table 6**)  Click here for additional data file
Genes (7): ANO2, CLDN5, FGFRL1, HIF3A, RTP1, SHANK3, TRH

Column: Table_6.XLSX-Shank3-HM-STR-Supplementary_Table_6_DEGs_from_the_cortical_hippocampal_and_striatal_transcripts_of_Shank3-HT_and_Shank3-HM_mice
Caption: in all six groups of downregulated DEGs (cortex/hippocampus/striatum of Shank3-HT/HM mice) (Figures 3B–D and **Supplementary Table 6**)  Click here for additional data file
Genes (100): ACKR1, ADAM19, ARGLU1, ARMCX3, ARRDC2, ASB2, ATP2A2, BEGAIN, CD59, CHRNB4, CLMP, COCH, CSDC2, CXCL12, DCAF7, DCLK2, DDI2, DDIT4, DDN, DDX51, DEGS1, DENND3, DGKG, DMKN, DUSP7, ELK1, EPOP, FDFT1, FGF11, FIBCD1, GAD1, GDPD5, GLS, GPR153, GPX6, GRIN2A, GSTP1, HHIPL1, ID4, IFNGR2, IKZF3, INHBA, IRAK3, JPH4, KCNS2, KREMEN1, LAMC2, LAMP5, LGI2, LRP3, LRRC4B, LRRC55, LURAP1, MACO1, MAMLD1, MARCKS, MAS1, MPP3, MRPL35, NECAB1, NFATC2, NFKBIA, NPTX2, NRN1L, PCSK9, PFKP, PLEKHA2, PLK5, PNMA8B, PRKAB2, PRKG2, PRMT2, PRRG3, RGS4, RHBDL1, RIMBP2, SBSN, SCAND1, SCARB1, SCRT2, SEMA4A, SHANK3, SLC39A14, SNAI3, SORCS1, SRXN1, STC1, STRIP2, STX4, TAGLN, TEAD3, TMPRSS6, TOB2, TPM1, TPM2, VIPR1, WNT2, WNT7A, ZMYM3, ZNF281
